Paper: PMC3893067
Source: Rummagene, which extracts columns of genes from supplementary tables. Genes are given as human symbols even where the study used another organism, and not in the table's order.

Column: v1.xml-Table_2-Human_gene_symbol
Genes (49): PPIH, SNRPA, LSM6, LSM7, SF3B3, PRPF40A, LSM2, SNU13, SNRPD2, DDX23, LUC7L3, SNRPA1, SF3B1, TXNL4A, LSM3, SNRPG, SF3A1, CD2BP2, PRPF8, SNRPC, SF3A2, EFTUD2, SNRPF, SNRPN, SF3B4, SNRPB, PHF5A, SF3B5, SNRPD3, SF3B6, PRPF4, SNRNP27, SF3B2, SNRPB2, LSM4, SART1, SNRNP200, PRPF6, USP39, PRPF40B, SNRPE, PRPF3, SNRNP40, LSM5, PRPF31, SF3A3, SNRNP70, SNRPD1, NAA38

Column: v1.xml-Table_3-Unnamed_1
Genes (54): NOSIP, DDX46, SMU1, MOV10, AQR, XAB2, PABPN1, EXOSC10, PRPF38A, DDX3X, IMP3, DDX39B, THOC7, MFAP1, EIF4A3, RBM8A, NUDT21, BUD13, CTNNBL1, U2SURP, ESS2, RBM5, BUD31, DHX16, CWC27, CDC5L, ACIN1, RBM22, THOC6, SMC2, THOC2, CWC22, INTS6, SMC1A, DHX9, DDX3Y, DDX41, PABPC1, NCBP2, BCAS2, DDX42, MTREX, SYF2, SRRT, NCBP1, CFAP20, PPM1F, CDK12, ZNF207, RBM25, HTATSF1, CACTIN, SKIC2, DDX39A

Column: v1.xml-Table_3-Human_gene_symbol
Genes (104): YJU2, DHX9, TRA2A, ESS2, DDX46, WDR83, SRSF7, CWC15, BUD13, SMC1A, DDX41, PABPC1, BUD31, DDX3Y, SF1, IMP3, RNPS1, PPIL1, DDX42, RBM39, PRPF38B, RBM22, PRPF39, INTS6L, CWC27, SMU1, PLRG1, DDX19B, AQR, INTS6, THOC3, DHX8, SMC2, MOV10, CDK12, DDX39A, PPIL2, XAB2, CRNKL1, DHX33, CCDC40, CDC5L, EIF4A3, MFAP1, DDX3X, THOC1, SYF2, U2AF2, THOC2, DHX38, DDX17, RNF113A, EXOSC10, NOSIP, DHX15, PABPN1, RBM5, ZMAT2, THOC7, SRSF10, MAGOH, ZNF207, SRRM1, GPATCH1, PRPF19, CDC40, CCDC12, TFIP11, ACIN1, PPIL3, KIN, THOC6, NUDT21, DHX16, CACTIN, SMNDC1, PPWD1, RBM17, U2SURP, SKIC2, ISY1, RBM8A, BCAS2, PPM1F, NCBP1, DDX5, NCBP2, GTF2B, CPSF1, SLU7, CTNNBL1, SSB, HTATSF1, UBL5, SRRT, MTREX, PAXBP1, PRP4K, RBM25, PRPF18, RBM10, DHX35, SNW1, U2AF1

Column: v1.xml-Table_4-Human_gene_symbol
Genes (16): BUB3, ELAVL2, ELAVL3, HNRNPL, HSPA8, ELAVL4, HSPA5, PTBP2, SYNCRIP, XRCC6, PTBP1, PTBP3, ELAVL1, HNRNPR, HSPA1A, RBM3

Column: v1.xml-Table_5-Human_gene_symbol
Genes (12): CLK4, CELF3, CELF4, CLK2, CELF6, CELF2, CLK3, SRPK2, CELF5, SRPK1, CELF1, CLK1
